Gene lists read by software from the paper's tables and supplementary files (Rummagene). Names were converted to human gene symbols, whatever the organism studied; row order is not kept.

Genes (1242): AAMP, ABCA1, ABCA10, ABCA12, ACAD10, ACAN, ACAP2, ACBD5, ACO1, ACSM2A, ACTN2, ACTR1B, ADAMDEC1, ADAMTS1, ADAMTS16, ADAMTS20, ADAMTSL4, ADCY5, ADD1, ADGRA2, ADGRA3, ADGRB3, ADGRD1, ADGRF3, ADGRG4, ADIPOR2, ADORA2B, AFG2A, AGBL1, AGMO, AHNAK, AHNAK2, AIDA, AIP, AKAP8, AKAP9, AKR1C4, AKT1, ALDH16A1, ALDH3B2, ALDH4A1, ALDOC, ALG13, ALKBH1, ALMS1, ALOX12, ALS2, ALS2CL, ANGEL2, ANKFN1, ANKHD1, ANKHD1-EIF4EBP3, ANKRD12, ANKRD17, ANKRD18B, ANKRD36, ANKRD55, ANKRD6, ANLN, ANO1, ANO5, ANPEP, ANXA7, AOPEP, AP1AR, AP2A2, AP3B1, AP4B1, APAF1, APOB, APPL1, ARFGAP1, ARFGEF1, ARHGAP24, ARHGAP45, ARHGEF18, ARID2, ARMH1, ARMH3, AS3MT, ASIC3, ASNS, ASZ1, ATF2, ATF6, ATG4A, ATIC, ATOSA, ATP11B, ATP4B, ATXN7, ATXN7L1, BAZ2A, BAZ2B, BBS1, BCAS3, BCL9L, BCR, BDP1, BIRC6, BLTP1, BNC2, BOD1L1, BOLL, BPTF, BRAP, BRME1, BSG, BTBD7, BTBD8, C10orf88, C11orf42, C12orf42, C16orf89, C17orf78, C1S, C2CD2L, C5AR1, CACNA1G, CACNB2, CAMSAP1, CAMTA1, CANX, CARD6, CARF, CARS2, CBX8, CC2D1B, CCDC125, CCDC14, CCDC181, CCDC191, CCDC32, CCDC40, CCDC60, CCDC62, CCDC66, CCDC78, CCDC87, CCDC90B, CCDC9B, CCND2, CCSER2, CCZ1B, CDC42BPA, CDCA3, CDH17, CDH18, CDK11A, CDK5RAP2, CDKL5, CDON, CEBPZ, CEP170, CEP170B, CEP192, CEP290, CEP295, CEP350, CEP70, CEP78, CES5A, CFAP418, CFAP54, CFAP57, CHD4, CHD7, CHI3L1, CHKB, CHL1, CHM, CHMP1A, CHRM2, CHRM3, CHST9, CIMAP2, CLDN14, CLDN18, CLEC16A, CLEC1A, CLEC4G, CLK1, CLK4, CLPB, CLSTN1, CMSS1, CMTR2, CMYA5, CNGB3, CNKSR3, CNNM2, CNOT6L, CNOT9, CNTN1, CNTN4, CNTNAP3B, CNTNAP4, COG2, COL14A1, COL15A1, COL17A1, COL3A1, COL4A1, COL6A6, COMMD3, COMMD3-BMI1, COPG2, CORIN, CORO7, CORO7-PAM16, CPAP, CPB1, CPN1, CPNE2, CPOX, CPSF1, CPSF6, CPT1A, CRACDL, CRACR2A, CRAT, CREBBP, CRELD1, CRH, CSMD1, CSN3, CSPG4, CSPG5, CSTF2T, CTAGE8, CTBP2, CTDP1, CTDSPL, CTH, CTNNA3, CTSC, CUX2, CWC27, CXCL9, CXCR5, CYB5R3, CYB5R5, CYBB, CYP26A1, CYP2B6, CYP2F1, CYP3A7, CYP3A7-CYP3A51P, CYP4B1, CYP4V2, CYP7A1, CYTH1, DAB2IP, DAGLA, DAP3, DAW1, DBT, DCAF1, DCAF13, DCAF8L1, DCBLD1, DCDC2C, DCK, DCTN1, DCUN1D1, DCUN1D4, DDX10, DDX50, DDX51, DENND10, DEPDC1, DGCR8, DGKB, DGKG, DHX16, DHX29, DHX36, DHX38, DIDO1, DIP2C, DISP1, DIXDC1, DKK1, DKKL1, DLGAP5, DNAH1, DNAH14, DNAH17, DNAH2, DNAH6, DNAH7, DNAH8, DNAI1, DNAJA4, DNAJC1, DNAJC18, DNM1L, DOCK2, DOCK6, DOCK8, DPP10, DPP7, DPY19L4, DPYD, DRC7, DROSHA, DSC3, DST, DTD1, DTX3, DUSP1, DYNC2H1, DYNC2I1, DYRK2, DZIP1L, EEA1, EEF1G, EFEMP2, EGFR, EID2, EIF2A, EIF2AK1, EIF4A1, EIF4A3, EIF4G1, EIF4G3, ELAPOR1, ELAVL3, ELFN2, ELMO1, ELP1, EMG1, ENTPD2, EP300, EPB41L4A, EPHA4, EPPK1, EPRS1, ERC1, ERICH3, ERP44, ESCO1, ESRRA, ETS1, EXOSC3, EXPH5, EXTL2, F12, FAM13A, FAM13C, FAM151B, FAM161B, FAM167B, FAM186B, FAM50B, FANCE, FAT3, FAT4, FBN1, FBN2, FBXL3, FBXO32, FBXO9, FES, FGF11, FGFR2, FH, FHDC1, FILIP1L, FIRRM, FLACC1, FLG, FLT4, FMN1, FNDC3A, FNDC3B, FOCAD, FOXA3, FOXE1, FOXK1, FOXK2, FOXP1, FPGT-TNNI3K, FRAS1, FRK, FRMD6, FRMPD3, FSIP1, FUS, FXR1, FYB2, GABPB1, GABRB1, GABRB2, GABRB3, GABRP, GADD45G, GAL3ST3, GALNT13, GALR2, GAPVD1, GAREM2, GARIN4, GATAD2B, GBA1, GDF11, GDI1, GFRAL, GGPS1, GLS2, GLYATL2, GMCL1, GMEB1, GNAT3, GNRHR, GOLGA4, GOLGA6B, GOLPH3L, GORASP1, GPI, GPR107, GPR18, GPR63, GRAMD4, GREB1, GREB1L, GRIN2B, GRM6, GSAP, GSDMA, GSDMB, GSPT2, GTF2IRD1, GTPBP4, GUCY2D, GZMA, H2AZ2, H2BC15, HACD3, HAPSTR1, HAS2, HCN3, HCST, HDAC6, HDAC7, HEATR5A, HEATR5B, HEATR9, HECTD1, HECTD4, HENMT1, HEPACAM, HEPACAM2, HERC1, HHLA1, HIP1R, HIPK1, HK3, HMCN1, HMGB3, HOXA1, HOXA3, HOXC10, HOXC8, HPDL, HSDL1, HSDL2, HSF4, HSPB9, HTR1A, IARS2, IBTK, ICA1, IFRD2, IFT74, IFT80, IGFLR1, IGSF9, IL17RB, IL17RD, IL1RAPL1, IL31RA, IL32, IL36R, IL40, IMPDH1, INHBA, INPP4B, INPP5B, INSR, INTS14, IQGAP3, IQUB, IREB2, ISLR, ITGA4, ITGAM, ITGB3BP, ITIH6, ITPR1, ITPR2, ITPR3, ITSN1, JAKMIP2, JARID2, JPH1, JTB, KALRN, KANK2, KAT2A, KAT6A, KCND1, KCNN2, KCTD19, KDM3A, KDM5A, KDM6B, KDM7A, KHDC4, KHSRP, KIAA1191, KIAA1217, KIAA1614, KIF13B, KIF18B, KIF1A, KIF1B, KIF21A, KIF24, KIF27, KIF6, KIR2DL5A, KIR2DL5B, KIR3DL2, KLHDC8A, KLHL13, KLHL31, KMT2C, KRT13, KRT16, KRT26, KRT32, KRT74, KRTAP5-4, KRTAP5-5, LAMA1, LAMA2, LAMA5, LARGE2, LARP4, LCA5, LCN8, LCOR, LGALS4, LGR4, LGR6, LIG3, LIMK1, LLGL2, LMCD1, LMOD3, LNPK, LRP12, LRRC24, LRRC39, LRRC41, LRRC8A, LRRN4, LRRTM3, LTAP1, LTB4R, LTBP1, LYST, LZTS1, LZTS2, M6PR, MADD, MAEL, MAGEC1, MAGI1, MAGI2, MAGI3, MAN2B1, MAN2C1, MAP3K1, MAP3K12, MAP4K1, MAPK4, MAPK7, MAPKBP1, MARCO, MAST2, MATCAP1, MATN3, MAU2, MCCC2, MCF2L2, MCM3AP, MDH1B, MDM4, ME1, ME3, MED12, MED12L, MED13, MED13L, MEGF10, MEIS1, MEIS2, MELTF, MEP1A, METTL15, METTL16, MEX3A, MFSD1, MGAM, MICAL3, MITF, MKI67, MLEC, MLX, MND1, MNDA, MOG, MPHOSPH9, MRAS, MRC1, MROH2B, MRPL13, MRPL46, MRPL9, MRPS5, MSC, MSI2, MST1, MTA2, MTERF3, MTMR4, MTMR6, MTUS1, MUC12, MUC17, MUC19, MUC21, MUC4, MUC5B, MUC6, MUSK, MVB12A, MVP, MXRA5, MYADM, MYD88, MYH1, MYH2, MYH4, MYH7, MYH7B, MYH8, MYLK2, MYLK3, MYO15A, MYOM2, N4BP3, NAA30, NALCN, NANOG, NASP, NAT10, NCAM2, NCBP3, NCKAP1, NCKAP5, NCOA6, NCOR2, NDN, NDRG3, NDST4, NDUFA13, NDUFS2, NEB, NECAB1, NEDD4, NEDD4L, NEK3, NEK7, NEK9, NELL1, NEMF, NEXN, NFATC4, NFRKB, NHSL1, NIBAN3, NIN, NLE1, NLRC5, NLRP3, NME8, NNT, NOSTRIN, NPNT, NRCAM, NSRP1, NT5DC1, NT5E, NTAN1, NUDCD1, NUDT1, NUDT15, NUFIP2, NUP205, NUP214, NUP85, NUP98, NUPR1, NVL, NWD1, OR2L5, OR2M4, OR4C11, OR51A2, OR51A4, OR51G1, OR5D16, OR5P2, OR9G4, OSBPL2, OSBPL5, OSGEP, PALM2AKAP2, PAM, PAN2, PARP1, PASK, PATJ, PCDH17, PCDHA10, PCDHGA1, PCDHGA5, PCLO, PCM1, PCNX2, PCSK9, PDCD10, PDCL3, PDE1A, PDE3A, PDGFRB, PDLIM5, PDLIM7, PDS5B, PDXDC1, PEAK1, PER1, PER2, PFKFB3, PFKM, PFN3, PGF, PHF11, PHF8, PHGDH, PHTF2, PHYHD1, PHYHIPL, PIAS1, PIGQ, PIGR, PIGX, PIM3, PIP5K1A, PIWIL1, PKHD1, PKHD1L1, PKP1, PLA1A, PLA2R1, PLCD1, PLD1, PLD2, PLEC, PLEKHA7, PLEKHF2, PLEKHG1, PLEKHG2, PLEKHH3, PLPPR3, PLXNB1, PNISR, PNMA8B, PNPLA7, POGZ, POLA1, POLE, POLN, POLR3A, POP1, POSTN, PPARG, PPP1R13B, PPP1R16A, PPP1R26, PPP2CB, PPP3CB, PPP4R4, PRAMEF1, PRAMEF19, PRDM10, PRDM15, PRDM16, PRELID3B, PREX2, PRF1, PRG4, PRKACG, PRKAG1, PRKCA, PRKG1, PRKG2, PRMT1, PROM1, PROSER1, PROX1, PRPF19, PRPF40A, PRPS1L1, PRR15, PRR5, PSD3, PSTPIP2, PTBP1, PTGER3, PTGES3, PTGS2, PTK2, PTK7, PTPN12, PTPRD, PTPRG, PTPRK, PTPRN2, PTPRR, PTPRT, PTPRU, PTX4, QSOX1, RAB22A, RABEPK, RAD21, RAD54L2, RAI1, RANGRF, RAPGEF2, RBBP5, RBBP8, RBL1, RBM27, RC3H1, RELL2, RERG, REV3L, RFX7, RFXANK, RGPD3, RGS3, RHBDF1, RHD, RHOD, RLN1, RNF103, RNF103-CHMP3, RNF139, RNF17, RNF212, RNF213, ROS1, RPAP3, RPL14, RPL21, RPL36A, RPL36A-HNRNPH2, RPL7L1, RPS6, RPS6KA5, RRAS2, RRP15, RRP7A, RS1, RSBN1L, RSF1, RSPO1, RSRC2, RTBDN, RTEL1, RTKN, RTL1, RYR1, RYR2, SALL2, SAP130, SCAF1, SCAF8, SCAP, SCLT1, SCMH1, SCN4A, SCN7A, SDK1, SDK2, SEC23IP, SEMA3A, SEMA3D, SEMA6A, SEMG2, SENP1, SERPINI2, SESN3, SETBP1, SETD5, SETDB1, SF3A2, SF3B1, SFTPB, SFXN1, SGCZ, SGIP1, SGSM3, SH2B3, SH2D4A, SH3GLB1, SH3GLB2, SHF, SHOC1, SI, SIGLEC1, SIN3B, SIPA1L1, SIPA1L2, SLAMF8, SLC12A5, SLC12A6, SLC15A5, SLC17A1, SLC23A3, SLC24A3, SLC25A2, SLC25A21, SLC25A24, SLC25A35, SLC25A38, SLC25A47, SLC27A1, SLC27A3, SLC2A12, SLC30A1, SLC38A11, SLC39A4, SLC47A2, SLC4A10, SLC4A11, SLC4A8, SLC6A2, SLC7A2, SLC9A3, SLC9A9, SLC9B2, SLC9C1, SLCO1B3, SLCO3A1, SLCO4C1, SLFN11, SLK, SMAD1, SMARCA2, SMARCC2, SMC3, SMCR8, SNAPC4, SNED1, SNTN, SOCS3, SORBS1, SORCS2, SORT1, SOS1, SP100, SP110, SPAG17, SPARCL1, SPATA13, SPATA22, SPATA2L, SPATA7, SPEF2, SPEM2, SPINT1, SPNS2, SPON1, SPRY2, SPSB4, SPTA1, SREK1, SRGAP1, SRGAP2, SRRM4, STARD10, STARD13, STARD3, STARD8, STAT1, STAT5A, STAU2, STK39, STOX1, STXBP1, SULF2, SULT1A2, SUPT16H, SUPT6H, SUSD1, SVEP1, SVIP, SYNE1, SYNE2, SYNPO2, SYT3, SYT9, SZT2, TAB1, TACC2, TACR3, TADA3, TAF1C, TAF2, TAF3, TAF6L, TANC2, TAOK1, TARBP1, TBC1D22B, TBC1D23, TBC1D30, TBL1XR1, TCERG1, TCF20, TCHH, TDP1, TEAD4, TENM1, TENT5A, TES, TEX13A, TEX14, TFR2, TGFBRAP1, THSD7B, TIAM2, TIMELESS, TKT, TKTL1, TLE3, TLL2, TM2D1, TM4SF1, TMEM132E, TMEM168, TMEM169, TMEM219, TMEM222, TMEM236, TMEM39A, TMEM61, TMEM64, TMIGD2, TMPRSS15, TMPRSS7, TMTC1, TMTC3, TNC, TNFRSF10C, TNFRSF11A, TNFRSF13B, TNKS2, TNNI3K, TNRC18, TNRC6B, TNRC6C, TNS1, TOGARAM1, TOGARAM2, TOMM70, TONSL, TOPAZ1, TOPBP1, TPRG1, TPTE, TPTE2, TRAF3IP2, TRAF5, TRAPPC6B, TRAPPC8, TRIM35, TRIM67, TRIM77, TRIOBP, TRMT13, TRMT9B, TRPA1, TRPC4, TRPM1, TRPM7, TRRAP, TSHB, TTC17, TTC28, TTC39A, TTK, TTLL4, TTN, TUBD1, TUT7, TXK, TXNRD1, UBE2J2, UBE2K, UBE2Q1, UCHL1, UGGT2, UGT1A10, UGT1A3, UGT1A4, UGT1A5, UGT1A6, UGT1A7, UGT1A8, UGT1A9, UGT2B28, UHRF2, ULBP1, ULK3, UNC13D, UNC45A, UNC79, UNC80, UPF2, URB1, UROC1, USP13, USP16, USP20, USP48, UTP4, VCAN, VIPR2, VLDLR, VN1R2, VPS11, VPS13B, VPS13C, VPS13D, VPS29, VPS41, VPS50, VSTM1, VWA3A, VWCE, VWDE, WAC, WASHC4, WASL, WDFY4, WDR11, WDR26, WDR3, WDR33, WEE2, WHAMM, WNK1, WNT11, WRN, WSCD2, XIRP2, YARS1, YEATS2, YTHDC2, ZBTB25, ZBTB45, ZC3H12A, ZC3H3, ZC3H6, ZC3H7A, ZCWPW2, ZDBF2, ZFP2, ZFP57, ZFP91, ZFR, ZFYVE16, ZFYVE21, ZFYVE9, ZIC4, ZMIZ1, ZMYND8, ZNF107, ZNF155, ZNF169, ZNF174, ZNF207, ZNF214, ZNF239, ZNF3, ZNF311, ZNF354A, ZNF358, ZNF407, ZNF43, ZNF460, ZNF461, ZNF501, ZNF532, ZNF587, ZNF599, ZNF606, ZNF662, ZNF667, ZNF69, ZNF717, ZNF726, ZNF76, ZNF774, ZNF789, ZNF80, ZNF808, ZNF831, ZNF860, ZNF91, ZNG1F, ZSWIM2, ZSWIM4, ZXDB, ZYG11A
Column: 41467_2022_29655_MOESM5_ESM.xlsx-M-R7-Unnamed_47
Caption: of AKT1 results in a more dramatic reversion of resistance in M-R cells (Fig. **3**)  Supplementary Dataset 3

Genes (2122): AARS2, ABCA1, ABCA12, ABCA2, ABCA4, ABCA8, ABCB1, ABCB11, ABCC2, ABCD3, ABCE1, ABCG2, ABHD14A, ABHD14B, ABHD5, ABLIM2, ABR, ABTB3, ACACA, ACACB, ACAP1, ACAP3, ACKR3, ACO1, ACOD1, ACP3, ACP6, ACSL1, ACSM6, ACTMAP, ACTN3, ADAM15, ADAM29, ADAM32, ADAMDEC1, ADAMTS10, ADAMTS12, ADAMTS13, ADAMTS16, ADAMTS17, ADAMTS18, ADAMTS20, ADAMTS6, ADAMTS9, ADAMTSL2, ADAMTSL4, ADCY2, ADCY5, ADCY7, ADCY9, ADCYAP1R1, ADGB, ADGRF5, ADGRG1, ADGRL1, ADGRL2, ADGRV1, ADH5, ADK, ADSS2, AEBP1, AFAP1, AFF2, AFF4, AFMID, AGAP1, AGBL2, AGO1, AGO3, AHCTF1, AHCYL1, AHNAK2, AHRR, AIRE, AKAP11, AKAP3, AKAP7, AKNA, AKT1S1, ALDH16A1, ALDH3B2, ALG1, ALG12, ALG3, ALK, ALKBH7, ALOX12B, ALX4, AMER1, AMMECR1L, AMPH, AMY2A, AMY2B, AMZ2, ANGEL2, ANGPT1, ANK3, ANKFN1, ANKH, ANKHD1, ANKHD1-EIF4EBP3, ANKIB1, ANKRD12, ANKRD17, ANKRD26, ANKRD34A, ANKRD36C, ANKRD52, ANKRD55, ANKRD62, ANKS1B, ANP32B, ANXA7, AOAH, AOPEP, AP1G1, APC, API5, APLP2, APOB, APOBEC3F, APPL2, AQR, ARAF, ARAP3, ARCN1, ARFGEF1, ARHGAP15, ARHGAP21, ARHGAP25, ARHGAP26, ARHGAP27, ARHGAP31, ARHGEF10, ARHGEF19, ARHGEF26, ARHGEF28, ARHGEF37, ARHGEF40, ARID1A, ARID4B, ARMC12, ARRDC3, ARSB, ARSF, ASB5, ASH1L, ASNSD1, ASPG, ASPH, ASPM, ASTN2, ASZ1, ATAD2, ATAD2B, ATAD3C, ATAD5, ATG14, ATIC, ATOSA, ATOSB, ATP10A, ATP11B, ATP13A2, ATP13A3, ATP13A4, ATP2A3, ATP2C1, ATP2C2, ATP4A, ATP6V0A1, ATP6V0A2, ATP6V0D2, ATP6V1C1, ATP6V1C2, ATP6V1D, ATP8A1, ATP8B1, ATP9A, ATR, ATRX, ATXN2, ATXN7, AVIL, AXDND1, AZIN2, B3GALNT1, B3GAT3, B4GALNT3, B4GALT2, B4GALT6, BABAM2, BACC1, BAG5, BANK1, BAZ1A, BAZ2B, BCAR1, BCAS1, BCAT1, BCO2, BCORL1, BCR, BDP1, BEND3, BICC1, BIN2, BIRC6, BIVM, BIVM-ERCC5, BLM, BLOC1S2, BLOC1S6, BLTP1, BLVRB, BLZF1, BMP2K, BMPER, BOLA1, BOP1, BPIFA1, BPIFA3, BPTF, BRAT1, BRCA2, BRD1, BRD4, BRINP1, BRINP2, BROX, BRPF1, BRPF3, BSN, BTAF1, BTK, BTNL9, BUB3, BUD13, C10orf88, C15orf40, C16orf89, C16orf90, C19orf47, C19orf73, C1RL, C1orf94, C2CD2, C2CD3, C6orf62, C7, C8A, C8orf44-SGK3, C9orf152, CAB39L, CABIN1, CABYR, CACNA1A, CACNA1C, CACNA1E, CACNA1S, CACNA2D1, CACTIN, CADPS2, CALB2, CALM3, CALR3, CAMSAP2, CAMTA2, CANT1, CAPN13, CAPN15, CAPRIN1, CAPS2, CAPZA1, CARD10, CARD9, CARM1, CARMIL1, CASP10, CASP8, CAT, CATIP, CATSPERT, CBARP, CBLN4, CBX2, CCAR1, CCDC138, CCDC169, CCDC169-SOHLH2, CCDC174, CCDC18, CCDC181, CCDC190, CCDC32, CCDC38, CCDC40, CCDC57, CCDC88B, CCDC88C, CCL11, CCL19, CCL3L3, CCN1, CCNC, CCNY, CCR6, CCT2, CCT4, CCT8, CD109, CD37, CD86, CD99L2, CDC23, CDC40, CDC42BPA, CDC6, CDC7, CDC73, CDH13, CDH23, CDH24, CDH5, CDHR1, CDHR4, CDK11A, CDK2AP1, CDK4, CDK5, CDKAL1, CDKL3, CDKL5, CDT1, CEACAM16, CEACAM19, CEBPG, CELSR1, CENPF, CEP112, CEP120, CEP170, CEP192, CEP290, CEP295, CEP350, CEP43, CEP57, CEP63, CEP70, CEP78, CEP83, CEP85L, CEP89, CEP95, CEP97, CES4A, CFAP20DC, CFAP251, CFAP44, CFAP54, CFAP61, CFAP70, CFAP74, CFAP91, CFHR1, CGN, CHD1, CHD5, CHEK2, CHN1, CHODL, CHST2, CHST6, CHSY3, CIB2, CIDEA, CILP2, CIMIP2A, CIT, CLASP1, CLASP2, CLCA1, CLCA2, CLCN1, CLCN4, CLCN6, CLDN20, CLEC12A, CLEC16A, CLEC4G, CLIC3, CLIP1, CLIP2, CLNK, CLRN1, CLUH, CLUL1, CMSS1, CMTM2, CNDP2, CNGA1, CNGA2, CNGB1, CNKSR2, CNN1, CNOT6, CNOT7, CNTD1, CNTN1, CNTNAP1, CNTNAP4, CNTRL, COA1, COL11A2, COL13A1, COL14A1, COL16A1, COL1A1, COL24A1, COL3A1, COL4A2, COL4A3, COL4A6, COL5A3, COL6A3, COL6A6, COL7A1, COL9A2, COMMD7, COPG1, COPS4, COQ5, CORO7, CORO7-PAM16, CPAP, CPB2, CPD, CPEB4, CPLANE1, CPOX, CPS1, CPT1C, CR1, CR2, CREB3, CREBBP, CREBRF, CREM, CRIM1, CRLF3, CRMP1, CRNKL1, CROT, CRTC2, CSE1L, CSMD3, CSPG4, CSPP1, CST6, CSTF2T, CTCFL, CTH, CTIF, CTNNA2, CTNND2, CTR9, CTTNBP2, CUL7, CXCL9, CXXC5, CXorf58, CYB5R4, CYFIP1, CYLD, CYP26A1, CYP2D6, CYP3A5, CYP3A7, CYSRT1, D2HGDH, DAG1, DBF4, DBF4B, DCAF8, DCP1A, DCT, DCX, DDAH1, DDOST, DDX10, DDX5, DDX54, DDX60, DEDD, DENND10, DENND1A, DENND2C, DEPDC1, DERL1, DGAT2, DGKH, DHODH, DHRS7, DHRS7B, DHRS7C, DHTKD1, DHX57, DHX58, DHX8, DIP2B, DIP2C, DISP2, DISP3, DLAT, DLGAP1, DLGAP5, DMAC2L, DMC1, DMD, DMTN, DMXL1, DMXL2, DNAAF1, DNAH10, DNAH11, DNAH14, DNAH17, DNAH2, DNAH3, DNAH7, DNAH8, DNAH9, DNAI1, DNAJC13, DNAJC14, DNAJC18, DNAJC24, DNASE1L1, DNASE2B, DNM2, DNMBP, DOCK1, DOCK5, DOCK6, DOCK7, DOCK8, DOK3, DOP1B, DPP10, DPP3, DPYD, DPYSL2, DQX1, DRC3, DRC9, DSC1, DSC2, DSCAM, DSCAML1, DSG1, DSG2, DSP, DST, DTL, DUOX2, DUSP19, DUSP28, DVL1, DYNC1H1, DYNC1I1, DYNC1LI2, DYRK1A, DYRK4, DZIP3, E2F4, EBF1, ECE1, ECPAS, ECT2L, EDC3, EDNRA, EEF1AKMT1, EFNA5, EFS, EFTUD2, EGFR, EGR1, EGR3, EHD1, EHMT2, EIF2AK2, EIF2AK3, EIF3A, EIF3M, EIF4A3, EIF4EBP2, EIF4G1, EIF6, ELAC2, ELN, ELOVL1, ELP1, ELP2, ELP5, EMC7, EMC9, EME1, EME2, EMILIN2, EML3, EML5, EMSY, ENAH, ENPEP, EP300, EP400, EPAS1, EPB41L4B, EPCAM, EPDR1, EPHA10, EPHB1, EPHB6, EPOP, ERBB2, ERC2, ERCC6, ERGIC2, ERI1, ERICH3, ERN1, ERO1B, ERP44, ESPL1, ESX1, ETNK2, EVC2, EVI5, EXD3, EXOSC10, EXOSC2, EYS, EZH2, F11, F9, FABP7, FAH, FAM124B, FAM13B, FAM161A, FAM161B, FAM170B, FAM186A, FAM221B, FAM50B, FANCG, FANCI, FAP, FARP1, FASN, FAT1, FAT3, FBN2, FBN3, FBXO34, FBXO6, FBXW10, FBXW9, FCGR2A, FCGRT, FCHO2, FCHSD2, FCRL3, FER, FERMT2, FGD1, FGD3, FGF8, FGFR3, FHIP2B, FIG4, FIGN, FIGNL1, FIRRM, FKTN, FLG2, FLNC, FLOT2, FLRT1, FMN1, FMN2, FMR1, FN1, FNDC3A, FNDC3B, FNIP1, FOLH1, FOSL2, FOXJ2, FOXK1, FOXK2, FOXL2, FOXN1, FOXP2, FPGT-TNNI3K, FRA10AC1, FRAS1, FREM1, FREM2, FREM3, FRMD3, FRMD4A, FRMPD1, FRMPD2, FRY, FRYL, FSD1L, FSIP1, FSTL4, FTSJ3, FUBP3, FUT8, FXR2, FYB1, GABPA, GALM, GALNT10, GALNT11, GALNT15, GALNT17, GALNT8, GALNTL5, GAPVD1, GAREM2, GARIN1A, GARIN5B, GARNL3, GARS1, GATA1, GBF1, GBX1, GCA, GCN1, GDAP1, GDF10, GDI1, GEMIN4, GEN1, GET4, GFRA2, GFRAL, GGCX, GGNBP2, GGT7, GHDC, GINS1, GIPC3, GJA1, GKAP1, GLI3, GLYCTK, GMFB, GNAO1, GNB1, GNL3L, GNLY, GOLGA3, GOLGA5, GOLGA6B, GOLGA8A, GOLGA8H, GOLGB1, GORASP2, GOT1L1, GPAA1, GPC3, GPC5, GPI, GPR162, GPR39, GPR61, GPRIN3, GPS1, GRB14, GREB1, GRHL1, GRIA4, GRID2, GRIK1, GRIN1, GRIN2C, GRIN2D, GRK2, GRM4, GRM8, GSPT1, GSTCD, GTF2I, GTPBP10, GUCA2B, GUF1, GYPB, H2BC11, HACL1, HAPLN3, HAUS3, HAVCR1, HCRTR1, HDAC8, HEATR1, HEATR6, HELZ2, HEPACAM2, HEPHL1, HERC1, HERC2, HERC6, HGD, HGH1, HHLA1, HIF1A, HIPK4, HIVEP2, HK2, HLA-A, HLCS, HLTF, HMCN1, HMGCR, HMGXB4, HNRNPA1L2, HNRNPH1, HOMER1, HOOK1, HOOK2, HOXA10, HOXA5, HOXB5, HOXD1, HPGD, HPS6, HPSE, HS3ST4, HSD17B1, HSD17B12, HSD17B8, HSF4, HSPA4, HSPA5, HSPH1, HYKK, IAPP, IARS2, ICAM3, IDH3A, IFI6, IFNGR1, IFT57, IFT70A, IFT74, IGF2BP1, IGF2R, IGFBP1, IGFBP6, IGFN1, IKBKE, IKZF5, IL10RA, IL13RA2, IL17B, IL18, IL1R1, IL2RA, IL37, IL4R, IL5RA, IL6R, ILF3, INAVA, INHBA, INPP4B, INPP5B, INPP5E, INSC, INSRR, INTS10, INTS14, INTS7, IPO11, IQGAP3, IQSEC1, IRAG2, IRAK2, IRF7, IST1, ISY1, ISY1-RAB43, ISYNA1, ITFG2, ITGA8, ITGAE, ITGAV, ITGB3, ITGB4, ITIH1, ITPKB, ITSN1, IVL, IZUMO1, IZUMO4, JAK1, JAKMIP1, JAM2, JAM3, JARID2, JCAD, JCHAIN, JMJD1C, JMJD7, JMJD7-PLA2G4B, JMY, KALRN, KANSL1L, KAT14, KAT6B, KBTBD4, KBTBD7, KCMF1, KCNAB1, KCNAB2, KCND3, KCNG1, KCNH3, KCNH7, KCNK3, KCNT2, KCNU1, KCTD19, KDM2A, KDM4C, KDM5B, KDM6B, KDM7A, KDR, KIAA0319, KIAA0408, KIAA0586, KIAA1217, KIAA1549, KIDINS220, KIF11, KIF13B, KIF15, KIF18B, KIF1A, KIF1C, KIF20B, KIF21A, KIF21B, KIF3A, KIF4A, KIF5B, KIN, KIT, KITLG, KLB, KLF15, KLHDC7A, KLHL1, KLHL12, KLHL17, KLHL29, KLHL32, KLHL4, KLHL5, KLHL7, KLK1, KLK12, KLK3, KLK4, KMT2D, KMT2E, KMT5A, KMT5B, KNL1, KNSTRN, KNTC1, KPNA5, KPNA6, KREMEN1, KRT17, KRT76, KRTAP10-12, KRTAP10-6, KRTAP3-1, KRTAP4-12, KRTAP4-2, KSR1, L2HGDH, L3MBTL4, LALBA, LAMA1, LAMA2, LAMA3, LAMB2, LAMP2, LANCL1, LAP3, LARS1, LCE2C, LCN12, LCNL1, LCP2, LDHAL6B, LDLR, LDLRAD2, LDLRAD4, LGALS8, LHCGR, LIG4, LIN28B, LIN54, LIN7A, LINGO4, LIPF, LMAN2, LMNB1, LMTK2, LONP1, LPAR2, LRBA, LRGUK, LRP12, LRP2, LRP3, LRP5, LRP6, LRP8, LRPPRC, LRRC19, LRRC25, LRRC36, LRRC39, LRRC49, LRRC56, LRRC8D, LRRFIP1, LRRFIP2, LRRIQ1, LRRK1, LRRK2, LSG1, LSM3, LTBP2, LTF, LUC7L3, LYN, LYSMD3, LYST, LZTR1, MACF1, MAD1L1, MAGEA1, MAGEA4, MAGEL2, MAGI1, MALRD1, MAML3, MAN1A1, MAN2A1, MANSC4, MAP2K5, MAP3K19, MAP3K7CL, MAP4K4, MAPT, MARCHF6, MARK1, MARK2, MARK3, MAST2, MAST3, MAST4, MATN4, MAZ, MBD5, MBIP, MBNL1, MCCC2, MCF2L, MCM4, MCPH1, MCTP1, MDGA1, MDM4, MECOM, MED13, MED23, MEF2A, MELTF, MESP2, METTL1, METTL21A, METTL25, METTL6, MFSD1, MIB1, MIB2, MICALL2, MIER2, MIPOL1, MITF, MKI67, MKLN1, MKNK1, MLF1, MLLT10, MLLT11, MLXIPL, MMP24, MMP28, MORC1, MORC4, MPDZ, MPP4, MRGBP, MRGPRF, MROH5, MRPS14, MRPS15, MRPS5, MS4A2, MSH3, MSH5, MSI1, MSR1, MSRA, MT1A, MTA1, MTBP, MTCL2, MTDH, MTHFD1L, MTO1, MTOR, MTPAP, MTREX, MTX2, MUC16, MUC17, MUC19, MUC21, MUC3A, MUC4, MUSK, MYBL1, MYBL2, MYBPC1, MYH14, MYH7B, MYH8, MYO10, MYO15A, MYO16, MYO1C, MYO1F, MYO5A, MYO5C, MYO9A, MYT1, MYT1L, N4BP2, NAALADL1, NACC2, NALCN, NALF1, NAV1, NAV3, NBEA, NBEAL1, NBPF15, NCAPD3, NCAPG, NCKAP1, NCOA2, NCOA3, NCOA4, NCOR2, NCR2, NEB, NEFL, NEK10, NELFCD, NEMF, NEMP1, NEUROD2, NF1, NFATC1, NFRKB, NGLY1, NHEJ1, NHSL1, NIN, NIPSNAP2, NKX6-2, NLGN1, NLGN3, NLGN4X, NLRP12, NLRP3, NME8, NMNAT2, NMT2, NNT, NOM1, NOP14, NPAP1, NPBWR1, NPHS1, NPL, NPRL2, NPTXR, NPVF, NR0B1, NR1D1, NR3C1, NRAP, NREP, NRF1, NRG4, NRP2, NRXN2, NSMCE2, NT5C3A, NT5E, NTMT2, NTN3, NUAK1, NUCB2, NUDCD3, NUDT12, NUGGC, NUMB, NUP214, NUP54, NWD1, OAS3, ODAD4, ODF2, ODR4, OIT3, OLA1, OPTN, OR10AG1, OR10K1, OR2D3, OR2L13, OR2L8, OR2M2, OR2T3, OR4A5, OR4C3, OR4F15, OR52I2, OR5B17, OR5B2, OR6C68, OR6F1, OR8K5, OR9K2, OSBPL1A, OSBPL3, OSBPL8, OSGIN1, OSTCP2, OTOF, OTOG, OTOP2, OVCH1, OXCT1, P2RX1, P2RX4, P2RY1, P2RY12, P2RY2, PABPC4, PADI3, PAH, PALB2, PALM, PAMR1, PANK2, PANX2, PANX3, PAPPA, PARD6G, PARG, PARL, PARN, PARP6, PARP8, PASK, PATL1, PAX3, PAX6, PAXBP1, PBLD, PBXIP1, PCBD2, PCCA, PCCB, PCDH20, PCDHA9, PCDHB11, PCDHB16, PCDHB2, PCDHB6, PCDHGA9, PCDHGB4, PCDHGB5, PCLO, PCM1, PCMTD1, PCNX1, PCNX2, PCNX4, PCSK1, PCSK6, PDE11A, PDE3A, PDE4D, PDE7B, PDE8A, PDIA4, PDLIM2, PDLIM5, PDRG1, PDS5B, PDX1, PDXDC1, PDZD8, PEDS1-UBE2V1, PER2, PEX6, PFKM, PGD, PGM5, PGR, PHF10, PHF11, PHF12, PHF13, PHF14, PHF2, PHF20, PHF6, PHKB, PHLDB1, PHLPP1, PHTF1, PHYKPL, PI4K2A, PIAS1, PIGA, PIGN, PIGT, PIH1D1, PIK3R1, PIKFYVE, PIP5K1C, PITPNM2, PIWIL1, PIWIL2, PIWIL4, PKDREJ, PKHD1L1, PKN3, PKP2, PLA2G15, PLA2R1, PLAA, PLAGL2, PLCB2, PLCB4, PLCD3, PLCE1, PLCH2, PLEC, PLEKHA6, PLEKHG4B, PLEKHM1, PLEKHO1, PLK3, PLOD1, PLPP2, PLRG1, PLS1, PLXDC2, PLXNA1, PLXNA4, PLXNB1, PLXND1, PMEL, PMS1, POFUT2, POGZ, POLD1, POLE, POLG, POLH, POLQ, POLR3B, POLR3D, POLR3H, POLRMT, POT1, POTEF, POU1F1, POU3F3, PPEF2, PPIL4, PPM1K, PPP1R10, PPP1R12A, PPP1R13B, PPP1R15A, PPP1R42, PPP2CB, PPP2R2B, PPP2R3C, PPP2R5A, PPP2R5E, PPP4R3B, PPP4R4, PPP6R2, PPP6R3, PPRC1, PRAMEF10, PRB2, PRCC, PRDM16, PRDM4, PRDM5, PRKACA, PRKAG3, PRKAR2A, PRKDC, PRKG1, PRMT3, PROS1, PROX1, PRP4K, PRPF38A, PRPF39, PRPF40A, PRPH2, PRR30, PRR35, PRRC2C, PRRG4, PRRX2, PRSS48, PRUNE2, PRX, PSD, PSG11, PSG7, PSIP1, PSMD4, PSME3, PTBP2, PTBP3, PTER, PTGR1, PTGS2, PTH1R, PTK2, PTK6, PTPA, PTPMT1, PTPN12, PTPN2, PTPN21, PTPN22, PTPN23, PTPN7, PTPRB, PTPRD, PTPRE, PTPRG, PTPRM, PTPRN, PTPRN2, PTPRZ1, PTRHD1, PUS7, PXDNL, PXN, PYCR2, PYGO1, QPRT, QSOX2, RAB19, RAB28, RAB34, RAB37, RAB3GAP2, RABGAP1, RABL2B, RAD17, RAD21, RAD23B, RAD50, RADIL, RAI1, RAI14, RALGAPA2, RANBP17, RANBP6, RAP1B, RAPGEF4, RASA3, RASAL2, RASGEF1B, RASGRF2, RASSF4, RBAK, RBBP5, RBBP8NL, RBL2, RBM11, RBM20, RBM25, RBM27, RBM33, RBMX, RBPMS, RC3H1, RCAN1, RCC1, RCOR1, REEP4, RELCH, RELN, REN, REPIN1, RERE, RESF1, RETSAT, RFC2, RFC4, RGN, RGP1, RGS1, RGS10, RGS13, RGS4, RGS7, RGSL1, RHOA, RHOG, RHOT1, RHOT2, RHPN1, RICTOR, RIGI, RIMS1, RIMS2, RIN3, RITA1, RLIG1, RMC1, RMND5B, RNASEK, RNF103, RNF103-CHMP3, RNF123, RNF145, RNF167, RNF17, RNF170, RNF213, RNF220, RNF38, RNPEP, ROBO1, ROBO3, ROCK1, ROCK2, RORB, ROS1, RP1, RP1L1, RPE65, RPGRIP1, RPL13A, RPL19, RPL21, RPL23, RPL26, RPL4, RPP30, RPRD1A, RPRD2, RPS11, RPS14, RPS24, RPS6KC1, RRAD, RRAS, RRN3, RS1, RSRC2, RTKN, RTN4RL2, RTTN, RUNDC3B, RUSC2, RXFP2, RXFP4, RXRA, RYR1, RYR2, SAAL1, SAMD4A, SAMD8, SAMD9, SAMTOR, SAP30, SARDH, SART1, SATB2, SCAMP1, SCAMP3, SCAND3, SCAPER, SCFD1, SCLT1, SCML2, SCN1A, SCN3A, SCN8A, SCN9A, SCP2, SCRN3, SCYL1, SDC4, SDCCAG8, SDR16C5, SDSL, SEC13, SEC23IP, SEMA3A, SEMA3C, SEMA3D, SEMA6B, SENP2, SENP8, SEPSECS, SEPTIN14, SERBP1, SERPINB1, SERPINB5, SERPINE1, SERPINE2, SERPINH1, SETD1A, SETD2, SETD4, SETD5, SEZ6L, SEZ6L2, SF3B2, SFMBT1, SFRP4, SFSWAP, SGK3, SH2B3, SH2D3A, SH2D4A, SH3GL2, SH3RF1, SH3TC1, SH3TC2, SHANK3, SHC2, SHCBP1L, SHOC1, SHROOM1, SHROOM2, SHROOM4, SHTN1, SIDT2, SIN3B, SIT1, SLC12A4, SLC12A8, SLC17A3, SLC18A3, SLC1A2, SLC22A11, SLC23A3, SLC24A1, SLC25A13, SLC25A21, SLC25A22, SLC26A6, SLC26A8, SLC28A1, SLC2A6, SLC33A2, SLC35B1, SLC38A10, SLC38A12, SLC38A2, SLC39A5, SLC3A2, SLC44A2, SLC44A3, SLC4A1AP, SLC4A4, SLC4A7, SLC4A8, SLC4A9, SLC52A1, SLC52A2, SLC52A3, SLC5A9, SLC60A1, SLC60A2, SLC6A12, SLC6A9, SLC7A2, SLCO6A1, SLF2, SLIT3, SLK, SLMAP, SMARCA4, SMARCA5, SMARCC1, SMC5, SNCA, SNIP1, SNTG2, SNX25, SNX29, SOAT2, SORCS1, SORCS3, SOS1, SOS2, SOX13, SOX21, SOX5, SOX6, SP140L, SPAG16, SPAG8, SPATA16, SPATA20, SPATA25, SPATA7, SPECC1, SPEF2, SPG11, SPICE1, SPIDR, SPINK5, SPINT3, SPNS3, SPOCK2, SPRY1, SPSB3, SPTA1, SPTAN1, SPTB, SPTBN5, SPTLC1, SRCAP, SREBF1, SREK1, SRP54, SRPX, SRSF8, SSC5D, SSTR4, SSU72, ST6GALNAC5, ST8SIA1, ST8SIA2, STAB1, STAG1, STAMBPL1, STARD3, STAT2, STAT5A, STC2, STK24, STON1, STON1-GTF2A1L, STRADB, STRIP1, STT3A, STT3B, STX4, SUCO, SUDS3, SULT1A2, SUMF1, SUSD2, SUZ12, SYCN, SYCP2, SYNC, SYNE1, SYNE2, SYNE3, SYNPO, SYNPO2, SYNPO2L, SYNPR, SYNRG, SYS1, SYT6, SYTL2, TAB2, TACC2, TADA2A, TAF15, TAF3, TAGLN, TANC1, TAP2, TARBP1, TAS2R20, TASOR2, TBATA, TBC1D10B, TBC1D2, TBC1D22A, TBC1D23, TBC1D25, TBC1D26, TBC1D5, TBC1D9B, TBCK, TBK1, TBX5, TCAIM, TCF25, TCF4, TCHH, TCHHL1, TCP11L1, TDRD5, TDRD9, TEAD1, TELO2, TENM3, TENM4, TEP1, TESK2, TEX14, TFB1M, TGFBR1, TGFBR3, TGM1, TGM6, THADA, THEM5, THRAP3, THSD1, THSD7A, TIE1, TIMM17A, TIMM23, TIMP2, TINAGL1, TIPARP, TIPE3, TJP3, TKT, TLCD1, TLE4, TLL1, TLL2, TLN2, TM6SF2, TM9SF2, TMC7, TMEM117, TMEM132E, TMEM138, TMEM150A, TMEM156, TMEM161B, TMEM204, TMEM26, TMEM39B, TMEM53, TMEM63A, TMEM64, TMPPE, TMPRSS11F, TMPRSS7, TMTC2, TMX3, TNC, TNFAIP3, TNFAIP6, TNFRSF13B, TNFRSF19, TNFSF18, TNFSF9, TNKS2, TNNI3K, TOGARAM1, TOP1, TOP2A, TOP2B, TOPBP1, TOR1AIP1, TOR1B, TPH1, TPP2, TPR, TRAPPC11, TRAPPC4, TRAPPC8, TRIM2, TRIM21, TRIM24, TRIM36, TRIM37, TRIM46, TRIM51, TRIM66, TRIM72, TRIM9, TRIO, TRMO, TRPM7, TRRAP, TSHR, TSHZ2, TSPEAR, TSR3, TTC1, TTC19, TTC27, TTC3, TTC39C, TTF1, TTK, TTLL8, TTN, TUBB3, TUBE1, TUBGCP5, TUT4, TVP23C, TVP23C-CDRT4, TXNDC11, TXNDC15, TXNRD1, TYW1B, TYW5, UACA, UBA7, UBAP2, UBE2E1, UBE2G1, UBE2O, UBE2Q2, UBE2V1, UBR3, UBR5, UBXN8, UFL1, UFSP2, UGT2B17, UHRF2, UIMC1, ULK1, UMOD, UMPS, UNC13C, UNC79, UNC80, UNK, UPF3A, URB1, URB2, UROD, USF3, USH2A, USHBP1, USP14, USP19, USP2, USP22, USP24, USP28, USP37, USP38, USP40, USP47, USP7, UTP20, UVSSA, UXS1, VAMP8, VAV2, VCL, VKORC1L1, VMO1, VMP1, VN1R2, VNN1, VOPP1, VPS13A, VPS13C, VPS13D, VPS18, VPS37D, VPS41, VPS4B, VTA1, VWA3A, VWF, WDFY3, WDR11, WDR18, WDR36, WDR38, WDR49, WDR7, WDR70, WDR72, WDR75, WDR77, WDR86, WIPI1, WIPI2, WNK2, WRNIP1, WTAP, WWC3, XPO1, XPO4, XPO6, XPOT, XRN1, XYLT2, YEATS2, YIF1A, YTHDC1, YTHDF1, ZBTB43, ZC3H18, ZCWPW1, ZDBF2, ZDHHC13, ZFC3H1, ZFP14, ZFYVE1, ZFYVE16, ZFYVE9, ZG16, ZGRF1, ZIM3, ZMAT1, ZMIZ1, ZMYM4, ZMYND11, ZMYND8, ZNF100, ZNF107, ZNF169, ZNF184, ZNF205, ZNF208, ZNF219, ZNF251, ZNF264, ZNF267, ZNF274, ZNF280D, ZNF282, ZNF283, ZNF30, ZNF358, ZNF362, ZNF385C, ZNF398, ZNF420, ZNF425, ZNF468, ZNF496, ZNF516, ZNF518A, ZNF534, ZNF606, ZNF608, ZNF626, ZNF629, ZNF646, ZNF684, ZNF69, ZNF728, ZNF839, ZNF841, ZP2, ZP4, ZRANB3, ZRSR2, ZSCAN32, ZSCAN5A, ZSWIM8, ZYG11B
Column: 41467_2022_29655_MOESM5_ESM.xlsx-G-Rpool-Unnamed_38
Caption: of AKT1 results in a more dramatic reversion of resistance in M-R cells (Fig. **3**)  Supplementary Dataset 3

Paper: PMC9019088 (part 6 of 14)
